Paper: PMC9051166
Gene lists read by software from the paper's tables and supplementary files (Rummagene). Names were converted to human gene symbols, whatever the organism studied; row order is not kept.

Column: 41467_2022_Article_30012.nxml--Guest
Caption: The binding affinities at the two pH values were further quantitatively studied. A **1**  Association constants (Ka, M−1) of naphthotubes 5a and 5b with G1–G7 in phosphate buffer (50 mM, pH = 7.4 or 12, H2O/D2O = 9/1) at 298 K as determined by 1H NMR titrationsaG15bG2G3G4G5G6G7
Genes (6): BAG6 C6orf47 CLIC1 GPANK1 MSH5 PRB3
